Paper: PMC5840614
Gene lists read by software from the paper's tables and supplementary files (Rummagene). Names were converted to human gene symbols, whatever the organism studied; row order is not kept.

Column: ol-15-04-5505.nxml--Gene
Caption: stage 3 patients demonstrated a significantly increased risk of mortality compared with low expression (**Table IV**)  Association between the high expression of ADH genes and the clinical stages of patients with gastric cancerADH1AADH1BADH1CADH4ADH5ADH6ADH7
Genes (7): ADH6 ADH5 ADH7 ADH1B ADH4 ADH1A ADH1C
